Paper: PMC7342573
Source: Rummagene, which extracts columns of genes from supplementary tables. Genes are given as human symbols even where the study used another organism, and not in the table's order.

Column: cjh-39-02-162.nxml--Unnamed_9
Caption: 1. 病例：2014年11月至2016年11月苏州大学附属儿童医院血液科接受allo-HSCT治疗的MDS/MPN患儿共10例，男6例，女4例，中位年龄9（4~12）岁。根据WHO 2008版儿童MDS/MPN分类标准进行分类[5]–[6]：MDS 7例，其中儿童难治性血细胞减少症（RCC）5例，难治性贫血伴原始细胞增多（RAEB）2例；MPN 3例（1例骨髓和淋巴肿瘤，伴FGFR1异常；2例不能分类的骨髓增生异常/骨髓增殖性肿瘤）。全部10例患者均行FISH和（或）染色体核型检测，5例核型异常。7例行基因突变检测，其中TET2突变2例，ASXL1突变1例，RUNX1、CBLB、WASP突变各1例；例5同时存在ASXL1、TET2、NF1突变。移植前均输血依赖，例5及例7于外院接受过1个疗程化疗，其他患儿未接受化疗或免疫抑制剂治疗。诊断至移植的中位时间为2（2~7）个月。患者一般情况见**表1**  10例骨髓增生异常综合征/骨髓增殖性肿瘤患儿移植前一般情况未测TET2ASXL1、TET2、NF1RUNX1ASXL1CBLBWASP
Genes (5): ASXL1 CBLB RUNX1 TET2 WAS
